Paper: PMC5080476
Source: Rummagene, which extracts columns of genes from supplementary tables. Genes are given as human symbols even where the study used another organism, and not in the table's order.

Column: BMRI2016-1035945.nxml--Regulator
Caption: samples. We repeated the same analysis with previously published transfection data for miR-122 [14]. **Table 2**  Analysis of predicted target sets for candidate regulatorsTCF3ZEB1SPIBTCF4RESTMEF2AE2F6PRDM1NR2F1ZNF143miR.122.5p
Genes (10): TCF4 TCF3 NR2F1 MEF2A PRDM1 REST E2F6 ZEB1 SPIB ZNF143
